Source: Rummagene, which extracts columns of genes from supplementary tables. Genes are given as human symbols even where the study used another organism, and not in the table's order.

Genes (5): CXCR4, ITGB1, THY1, NT5E, PTPRC
Column: 13287_2021_Article_2201.nxml--Surface_antigen; 13287_2021_2201_MOESM3_ESM.docx-0-
Caption: analyzed. The results showed that BMMSCs were positive for CD29, CD45, CD73, CD90, and CD**1**  Flow cytometry analysis of surface antigensCD29CD45CD73CD90CD184

Paper: PMC7923486
